Gene lists read by software from the paper's tables and supplementary files (Rummagene). Names were converted to human gene symbols, whatever the organism studied; row order is not kept.

Genes (9): CDH1, DSC2, LATS2, BCL2L11, MCU, RECK, SMAD7, TOB1, FBXW7
Column: oncotarget-09-21580.nxml--Target_gene
Caption: GihTRT and esophageal tissues (22 normal epithelia, 24 BE and 22 EAC) [116] (Table **7**)  The role of miR-25 in gastrointestinal tumorsBIMCDH1DSC2BIM, p21Col1a2, p53TOB1FBXW7LATS2RECKMCUSMAD7

Paper: PMC5940376
